Paper: PMC7486480
Source: Rummagene, which extracts columns of genes from supplementary tables. Genes are given as human symbols even where the study used another organism, and not in the table's order.

Column: main.nxml--Class
Caption: proteins in the SKP1-Cullin1-F-box (SCF) E3 complex for ubiquitin (Ub) conjugations [16] (Fig. 7, **Table 1**)  The involvement of F-box proteins in ovarian cancer. The F-box proteins are categorized into sub-families, FBXL, FBXW, and FBXO based on their substrate-binding motifs, including Leucine Rich Repeats, WD40 motifs, and other domains, respectively [35]. Relatively well studied F-box proteins that are related with OvCa progression including FBXW1/11 [27,[36], [37], [38], [39], [40]], FBXW7 [[41], [42], [43], [44], [45], [46]], FBXW8 [[47], [48], [49]], FBXL1 (SKP2) [[50], [51], [52]], FBXL3 [53,54], FBXL10 [55,56], FBXL20 [26], FBXO4 [57,58], FBXO7 [[59], [60], [61]] and FBXO22 [[62], [63], [64]]. Abbreviations: AEBP2, AE binding protein 2; Cdc25A, cell division cycle 25 A; cIAP1, cellular inhibitor of apoptosis protein 1; DEPTOR, DEP domain containing MTOR interacting protein; FMRP, fragile X mental retardation protein; KDM4B, lysine demethylase 4B; LKB1, liver kinase B1; Mdm2, murine double minute 2 homolog; TLK1/2, tousled-like kinases 1/2; TRAF1/2, TNF receptor associated factor 1/2; TRF1, telomeric repeat factor 1; Vps34, vacuolar protein sorting 34FBXWsFBXW7FBXW8FBXLsFBXL3FBXL10FBXL20FBXOsFBXO7FBXO22
Genes (7): FBXL20, FBXO22, FBXL3, FBXW8, FBXO7, FBXW7, KDM2B
